Source: Rummagene, which extracts columns of genes from supplementary tables. Genes are given as human symbols even where the study used another organism, and not in the table's order.

Genes (9): CXCR3, IL17A, HAVCR2, LAG3, IL10, CCR7, TIGIT, CD8A, CD4
Column: 43556_2026_636_MOESM1_ESM.docx-0-Marker

Paper: PMC13694698
